Paper: PMC9120038
Source: Rummagene, which extracts columns of genes from supplementary tables. Genes are given as human symbols even where the study used another organism, and not in the table's order.

Column: 41467_2022_30444_MOESM4_ESM.xlsx-Figure_3c-Unnamed_1; 41467_2022_30444_MOESM4_ESM.xlsx-Figure_3c-Unnamed_8
Genes (26): RORA IL21 PTRH1 TSPAN2 LYL1 CD22 BTLA IFITM10 PPIL4 CXCR5 IFITM1 SOSTDC1 PIWIL4 BCL6 PDCD1 CXCR4 ASCL2 ACTN2 VDR TBX21 IRF4 IL4 CACNA1D ANGPTL2 PPP3CA STARD10

Column: 41467_2022_30444_MOESM4_ESM.xlsx-Figure_4d_cytokine_arrays-Unnamed_1
Genes (11): IL17B IL6 IL4 IL9 IL22 IL5 IL17F IFNG IL13 IL17A IL2
